Paper: PMC11634660
Gene lists read by software from the paper's tables and supplementary files (Rummagene). Names were converted to human gene symbols, whatever the organism studied; row order is not kept.

Column: v1.xml-Table_1-Genes
Genes (12): ABCA4 C1QTNF5 CDHR1 CERKL CHM CYP4V2 OAT PNPLA6 PROM1 PRPH2 RCBTB1 RPE65
